Paper: PMC3830939
Gene lists read by software from the paper's tables and supplementary files (Rummagene). Names were converted to human gene symbols, whatever the organism studied; row order is not kept.

Column: v1.xml-Table_1-Protein
Genes (7): KDM4A, LBR, PHF1, PHF19, SGF29, TDRD3, UHRF1
